Paper: PMC9745484 (part 18 of 24)
Source: Rummagene, which extracts columns of genes from supplementary tables. Genes are given as human symbols even where the study used another organism, and not in the table's order.

Column: JCSM-13-3106-s001.xlsx-Sheet1-cluster_11
Caption: and DLK1 and inhibitors of cell cycle (CDKN1C) implicating a satellite‐like cell population (Table **S2**)  Table S2. Enrichment of snSeq clusters  Click here for additional data file
Genes (1536): AARS1, ABCA1, ABCA10, ABCA9, ABLIM3, ABTB3, ACAT2, ACBD3, ACSM6, ACSS2, ACTB, ACTG1, ACTN1, ACTN2, ACVR1, ACVR2A, ADAM22, ADAM9, ADAMTS1, ADAMTS14, ADAMTS15, ADAMTS16, ADAMTS3, ADAMTS6, ADAMTSL1, ADARB2, ADCY1, ADCY2, ADCY7, ADCY8, ADGRA3, ADGRB3, ADGRL1, ADGRL2, ADH4, ADK, AEBP2, AFAP1L1, AFAP1L2, AFDN, AFF1, AFF2, AFF3, AFG2A, AGL, AGPAT3, AIG1, AIMP1, AK3, AKAP12, AKAP6, AKR1A1, AKR1B1, ALCAM, ALDH1A2, ALDH1L2, AMOTL2, AMPH, ANGPTL1, ANK3, ANKRD10, ANKRD13A, ANKRD28, ANKRD33B, ANKRD44, ANKRD6, ANKS1B, ANO10, ANO6, ANTXR1, ANTXR2, ANXA4, ANXA5, AOPEP, APBA1, APOC1, APOE, AR, ARHGAP15, ARHGAP20, ARHGAP24, ARHGAP29, ARHGAP44, ARHGEF2, ARHGEF26, ARHGEF4, ARHGEF6, ARID5B, ARK2C, ARL13B, ARL5A, ARNT2, ASAH1, ASB5, ASPH, ASPM, ASTN1, ASTN2, ASXL1, ASXL3, ATF4, ATF7IP2, ATL1, ATL3, ATOSA, ATP10A, ATP11C, ATP2B4, ATP6V0A1, ATP8A2, ATP9A, ATRNL1, B3GALNT2, B3GLCT, B4GALNT3, BAALC, BABAM2, BAG2, BASP1, BAZ2B, BBOF1, BBOX1, BBS9, BCL2L14, BCL7C, BCLAF1, BEGAIN, BICD1, BICDL1, BIRC2, BLCAP, BMERB1, BMP5, BMP6, BMPER, BMPR1A, BOC, BRINP1, BRINP3, BRIP1, BTAF1, BTG1, BTG3, BUB1B, C12orf60, C1QTNF3, C1orf198, C21orf91, C6orf89, C7, C8orf34, CA10, CA9, CACHD1, CACNA1A, CACNA1B, CACNA1C, CACNA2D1, CACNA2D3, CACNA2D4, CACNG4, CADM1, CADM2, CALCR, CALCRL, CALD1, CALM1, CALM2, CALN1, CAMK2D, CAMK2G, CAMTA2, CAP2, CAPN2, CAPN6, CASQ2, CAVIN4, CCDC102B, CCDC136, CCDC141, CCDC149, CCDC171, CCDC186, CCDC3, CCDC60, CCDC7, CCL2, CCN1, CCN2, CCND3, CCPG1, CD109, CD302, CD36, CD44, CD63, CD82, CDC73, CDH10, CDH13, CDH2, CDH20, CDH4, CDH7, CDHR3, CDK14, CDK6, CDK8, CDKN1C, CDON, CDR2, CDRT4, CDV3, CDYL, CECR2, CELF2, CELF4, CEMIP, CENPF, CENPK, CENPP, CEP112, CEP128, CEP41, CERCAM, CFAP96, CFH, CFI, CFLAR, CHCHD6, CHD7, CHL1, CHODL, CHRM3, CHRNA1, CHRNB1, CHSY1, CHTF18, CKB, CLCN5, CLDN11, CLIP4, CLSTN2, CLYBL, CMC1, CMSS1, CMTM4, CNBP, CNKSR2, CNN2, CNOT12, CNTLN, CNTN1, CNTN3, CNTN4, CNTN5, CNTN6, CNTNAP2, CNTNAP3B, CNTNAP4, CNTNAP5, COBL, COG7, COL10A1, COL11A1, COL12A1, COL13A1, COL15A1, COL19A1, COL23A1, COL24A1, COL26A1, COL2A1, COL4A1, COL4A2, COL4A5, COL5A1, COL5A3, COL6A2, COL6A3, COL6A6, COL8A1, COL9A1, COLEC12, COPA, COPB2, CORO2B, CORO7, CPA6, CPE, CPEB2, CPEB3, CPEB4, CPED1, CPNE3, CPNE8, CPQ, CREBRF, CRISPLD1, CSMD1, CSMD2, CSMD3, CSRNP3, CTDSPL, CTNNA2, CTNNA3, CTNNAL1, CTNND2, CTSC, CTTNBP2, CUX1, CUX2, CXADR, CYP1B1, CYP20A1, CYRIA, CYTH3, CYYR1, DAAM1, DAB1, DAB2, DACH1, DAG1, DAP, DCC, DCHS2, DCLK1, DCLK2, DCP1B, DDX60L, DECR1, DENND1B, DENND2A, DENND4C, DENND5A, DENND5B, DGKB, DGKH, DGKI, DGLUCY, DHRS3, DIAPH3, DIPK2A, DISC1, DISP1, DIXDC1, DKK2, DLEU7, DLG2, DLGAP1, DLGAP2, DLK1, DMD, DNAI3, DNAJC1, DNAJC10, DNAJC7, DNER, DNM1, DOCK11, DOCK2, DOCK3, DOCK4, DOCK9, DOK5, DOK6, DPH6, DPP10, DPYSL2, DPYSL3, DPYSL5, DRC11, DSE, DSTN, DTD1, DTNA, DTNB, DTWD2, DUOX1, DZIP1, DZIP3, EBF1, EBF2, ECHDC2, ECPAS, EDA, EDIL3, EEIG2, EEPD1, EFNA5, EFNB2, EGFR, EIF1, EIF2AK2, EIF2AK3, EIF2S3, EIPR1, ELAVL2, ELAVL3, ELL2, ELMO1, ELOVL5, EMC10, EMP1, ENO3, ENPP2, ENTPD4, EPB41, EPB41L3, EPHA3, EPHA7, EPN2, EPRS1, EPS15, EPSTI1, ERBB3, ERBB4, ERC2, ERG, ERO1A, ESRRG, ESYT2, ETV5, EVA1C, EVC, EXT1, EXTL2, EYA4, EYS, F8, FADS1, FADS2, FAM107B, FAM110B, FAM13A, FAM13C, FAM171B, FAM184A, FAM20A, FAM219A, FAM227A, FAM227B, FAM53B, FAM78B, FAP, FAT3, FAT4, FBN1, FBN2, FBN3, FBXL14, FBXL17, FBXL18, FBXL4, FBXL7, FBXO17, FBXO32, FBXW8, FDFT1, FDPS, FERMT2, FGD6, FGF1, FGF10, FGF12, FGF13, FGF9, FGFR1OP2, FGFR2, FGFR4, FGGY, FHOD3, FIGN, FILIP1, FLNB, FLRT2, FMN1, FMN2, FMNL3, FN1, FNBP1, FNIP1, FNIP2, FOCAD, FOS, FOSB, FOXN3, FOXP1, FRAS1, FREM1, FRK, FRMD4A, FRMD4B, FRMD5, FRMPD4, FSIP1, FST, FSTL5, FUT9, FYN, FZD3, GAB2, GABRE, GADL1, GALNT13, GALNT7, GAP43, GAREM1, GARNL3, GARS1, GAS2, GASK1A, GASK1B, GATA6, GBE1, GBF1, GDAP1, GFPT2, GFRA1, GJA1, GK5, GLCE, GLI3, GLIPR1L1, GLIS3, GLS, GLT8D1, GLT8D2, GLUD1, GMPS, GNA14, GNL1, GOLGA5, GOLGA8A, GOLGA8B, GOLIM4, GPC3, GPC4, GPC5, GPC6, GPM6A, GPR137C, GPT2, GRAMD2B, GREB1L, GREM2, GRIA1, GRIA2, GRIA3, GRIA4, GRID1, GRID2, GRIK2, GRIN2B, GRIP1, GRK3, GRM5, GRM7, GSE1, GSG1L, GUCY1A1, GUCY1A2, GXYLT1, GXYLT2, HACE1, HDAC9, HDX, HEATR5A, HECTD2, HECW1, HECW2, HELLS, HEPH, HERPUD1, HES1, HES4, HES6, HEYL, HIF3A, HIP1R, HIVEP3, HLTF, HMCN1, HMGCR, HMGCS1, HOXA3, HOXB3, HOXC4, HOXC6, HOXD3, HR, HS2ST1, HS3ST3A1, HS3ST5, HS6ST1, HS6ST2, HS6ST3, HSPG2, IARS1, ID2, ID4, IDH1, IDI1, IDS, IER2, IFRD1, IGF1, IGFBP2, IGFBP5, IGSF10, IGSF11, IL1R1, IL1RAPL1, IL4R, IL7, ILF3, ILK, IMMP2L, IMPA2, ING5, INPP4B, INPP5B, INPP5F, INSIG1, INSYN2A, INTS6, IQCJ-SCHIP1, IQCK, IQGAP1, IRF2BP2, IRS1, ITGA10, ITGA11, ITGA7, ITGA9, ITGAV, ITGB5, ITGBL1, ITM2C, ITPR1, ITPR2, ITSN2, JAG1, JAKMIP2, JARID2, JCAD, JPH1, JPT1, JUN, JUND, KALRN, KANK1, KATNAL1, KAZN, KBTBD2, KCNB2, KCND2, KCND3, KCNH7, KCNH8, KCNIP1, KCNIP4, KCNMA1, KCNMB2, KCNN2, KCNN3, KCNQ5, KCNS3, KCNT2, KCTD1, KCTD8, KDM1B, KDM2A, KDM3B, KHDRBS2, KIAA0408, KIAA1217, KIAA1755, KIF13B, KIF16B, KIF18B, KIF1B, KIF21A, KIF24, KIF26B, KIF5C, KIFC3, KIRREL3, KLF12, KLF6, KLF7, KLF8, KLHL13, KLHL22, KLHL31, KLHL4, KLHL7, KNL1, KREMEN1, L3MBTL4, LAMA2, LAMB1, LAMC1, LAPTM4A, LARGE1, LAYN, LDB2, LDB3, LDLR, LDLRAD3, LETMD1, LFNG, LGALS1, LGI2, LGR5, LHFPL6, LIMA1, LIMCH1, LIMD1, LIMS1, LIN28B, LINGO2, LIPG, LIPI, LMAN1, LMNB1, LMTK1, LONRF1, LPAR4, LPIN1, LPP, LRFN5, LRIG3, LRP1B, LRP2BP, LRP4, LRP8, LRRC37B, LRRC39, LRRC3B, LRRC4C, LRRC7, LRRTM3, LSAMP, LTBP3, LTBP4, LUM, LURAP1L, LYPD6, LYPD6B, LYPLAL1, LYRM2, LYRM4, LYST, LZTS1, MACROD1, MAML2, MAML3, MAMLD1, MAN1A1, MAN1C1, MAP1B, MAP2, MAP2K1, MAP2K6, MAP4, MAP6, MAPKAP1, MAPRE2, MAPT, MARCHF3, MARK1, MAST4, MATN2, MBP, MCC, MCOLN3, MCTP1, MDFIC, MDGA2, MDM2, MDN1, ME3, MECOM, MED12L, MEGF10, MEGF9, MEIS1, MEIS2, MELK, MEOX2, MET, MGAT4C, MGAT5, MGP, MGST1, MGST2, MIA2, MID1, MIS18BP1, MITF, MKX, MLF1, MLLT3, MMP16, MMP24OS, MN1, MOB3B, MORF4L2, MPDZ, MPHOSPH8, MPPED2, MPZL1, MRAP2, MRC2, MRI1, MSMO1, MSRA, MTAP, MTCL1, MTSS1, MTUS2, MVD, MYBPC1, MYH14, MYH3, MYL4, MYL9, MYO10, MYO16, MYO18A, MYO1B, MYO6, MYOM1, MYPN, MYRIP, MYT1L, NAA11, NAB1, NADK2, NALF1, NAMPT, NAV1, NAV2, NAV3, NCALD, NCAM1, NCAM2, NCAPG, NCKAP5, NCOA1, NCOA3, NCOA7, NDEL1, NDFIP1, NDNF, NDRG1, NDST4, NDUFAF2, NDUFB9, NEB, NEBL, NECTIN1, NEDD4L, NEDD9, NEGR1, NEK11, NELL2, NEMP1, NES, NEURL1B, NEXMIF, NFIB, NFKB1, NHS, NHSL1, NIBAN2, NIPAL2, NKAIN1, NKAIN2, NKAIN3, NLGN1, NLGN4Y, NLN, NME2, NME3, NMNAT2, NOC3L, NOPCHAP1, NOS1AP, NOTCH3, NOVA1, NPAS3, NPAT, NPEPPS, NR2F1, NR3C2, NR4A1, NR4A3, NRG1, NRG3, NRK, NRXN1, NRXN3, NSD1, NSMCE2, NT5DC1, NTM, NTN4, NTNG1, NTRK2, NTRK3, NUP210L, NUSAP1, NXN, NXPH2, OBI1, OGN, OLFML2B, OPCML, ORMDL1, OSBPL10, OSBPL1A, OSBPL5, OSBPL6, OSTC, OTOGL, OTOR, OXR1, P2RY14, P3H2, PAK3, PAK5, PALD1, PALLD, PAPPA, PAPSS2, PARM1, PARP14, PARP4, PAX7, PBX3, PCCA, PCDH11X, PCDH11Y, PCDH15, PCDH19, PCDH7, PCDH9, PCGF5, PCLO, PCSK2, PCSK6, PDE10A, PDE1A, PDE3A, PDE4D, PDE4DIP, PDE5A, PDE7B, PDGFRA, PDIA3, PDIA6, PDK1, PDLIM5, PDLIM7, PDZRN3, PDZRN4, PEAK1, PEG10, PELI2, PER3, PFKP, PHACTR1, PHACTR2, PHACTR3, PHACTR4, PHF21B, PHLDB2, PHTF1, PHYHIPL, PHYKPL, PIAS2, PID1, PIEZO1, PIEZO2, PIGB, PIK3CB, PIK3R1, PIR, PITX3, PKD1, PKD2L2, PKIA, PKNOX2, PLA2G4A, PLAGL1, PLCB1, PLCH1, PLCL1, PLCL2, PLEKHA2, PLEKHA6, PLEKHG1, PLEKHG2, PLEKHG4B, PLK2, PLOD2, PLPP1, PLPP3, PLPPR1, PLXDC1, PLXNA2, PMEPA1, PNISR, POLQ, POLR3D, PON2, POPDC1, POPDC3, POU4F1, PPA2, PPARA, PPARG, PPFIA2, PPM1E, PPP1R14C, PPP1R9A, PPP2R2B, PPP4R2, PPP4R4, PRAG1, PRELID2, PREX2, PRKCA, PRKCB, PRKCE, PRKCQ, PRKD1, PRKD3, PRKG1, PRKN, PRR16, PRR5L, PRRC1, PRSS23, PRSS48, PRTG, PSAT1, PTAR1, PTCH2, PTCHD4, PTGDS, PTGER4, PTGFR, PTK7, PTP4A2, PTPN13, PTPRD, PTPRG, PTPRM, PTPRN2, PTPRO, PTPRQ, PTPRZ1, PUS7, QKI, QSOX2, QTMAN, RAB27A, RAB3C, RAB7A, RAI14, RALA, RALGPS1, RALYL, RAP1GAP2, RAPGEF4, RAPGEF5, RAPSN, RARB, RASA3, RASGEF1B, RASSF3, RASSF8, RBFOX1, RBFOX3, RBM20, RBM39, RBPJ, RBPMS, RCAN2, RCL1, RCOR1, RDH5, RECK, REDIC1, RELL1, REPS2, RERG, RFC1, RFTN1, RFTN2, RFX2, RFX4, RFX7, RGMA, RGS17, RGS20, RGS7, RHBDL2, RHEB, RHOBTB1, RIC3, RIF1, RIMBP2, RIMS1, RIMS2, RMDN2, RND3, RNF130, RNF144A, RNF144B, RNF150, RNF157, RNF19A, RNF207, RNF217, RNLS, ROBO2, ROR1, ROR2, RORA, RPGRIP1L, RPL12, RPL13A, RPL18A, RPL26, RPL32, RPN2, RPRD1B, RPS12, RSPO3, RSRP1, RSU1, RTKN, RTN1, RTRAF, RUNX1, RUNX2, RYR1, S100A6, SAMD11, SAMD4A, SAMD5, SARS1, SASH1, SAXO1, SBF2, SCAF11, SCD, SCD5, SCLT1, SCML1, SCN3A, SCN7A, SCN8A, SCN9A, SCUBE3, SDC2, SEC22B, SEC23A, SEC24A, SEC61A1, SEC61G, SEC63, SELENOS, SEMA3A, SEMA3C, SEMA3E, SEMA5B, SEMA6D, SENP7, SEPTIN6, SERGEF, SERPINB6, SERPINE2, SERPINH1, SERPINI1, SETX, SF1, SFMBT2, SFRP1, SFRP2, SGCA, SGCD, SGCG, SH3BGRL, SH3BP5, SH3D19, SH3PXD2B, SH3RF1, SHC1, SHLD1, SHROOM3, SHROOM4, SIK2, SIPA1L1, SIPA1L3, SKAP2, SLAIN1, SLC10A7, SLC16A7, SLC16A9, SLC17A5, SLC1A2, SLC1A3, SLC22A3, SLC24A3, SLC25A13, SLC25A17, SLC25A21, SLC25A36, SLC25A37, SLC25A46, SLC30A6, SLC33A1, SLC35D1, SLC35F1, SLC35F3, SLC35F4, SLC35G2, SLC38A2, SLC38A4, SLC44A2, SLC44A5, SLC4A8, SLC7A11, SLC8A1, SLC8A3, SLC9B2, SLC9C1, SLCO3A1, SLCO5A1, SLCO6A1, SLF2, SLIT1, SLIT2, SLIT3, SLITRK5, SLK, SMAD4, SMARCA2, SMC4, SMIM14, SMO, SMOC1, SMOC2, SNAP91, SNED1, SNRPN, SNTB1, SNTB2, SNTG1, SNTG2, SNX2, SNX24, SNX29, SNX3, SNX8, SNX9, SORBS1, SORBS2, SORCS3, SOX5, SOX6, SP100, SPACA6, SPAG16, SPARCL1, SPART, SPATA6, SPATS2L, SPDYE3, SPECC1, SPON1, SPRED1, SPRY1, SPRY2, SPTY2D1, SQLE, SREBF2, SREK1, SREK1IP1, SRGAP1, SRGAP2C, SRGAP3, SRRM1, SRRM4, SRSF7, SSBP3, SSH2, ST3GAL4, ST3GAL6, ST6GAL1, ST6GAL2, ST6GALNAC5, ST8SIA2, STAMBPL1, STC2, STIM1, STIM2, STK10, STK17B, STK24, STK26, STK32B, STK39, STMN1, STMN2, STON2, STOX2, STRADB, STX12, STX2, STX5, STXBP5L, SUB1, SULF1, SULF2, SUMF2, SVEP1, SVIL, SWAP70, SYN2, SYN3, SYNE2, SYNGAP1, SYNPO2, SYT1, SYT14, SYT2, SYTL2, SYTL3, TACC2, TACR3, TAF1D, TAF4B, TAFA5, TAGLN, TANC1, TAOK3, TARBP1, TASOR2, TBC1D16, TBC1D2B, TBC1D5, TBC1D9, TBL1X, TCEA1, TCF7L1, TEAD4, TEC, TENM1, TENM2, TENM3, TET1, TET2, TFDP2, TFPI, TGFBR3, THADA, THBS1, THBS2, THRB, THSD7A, TIAM1, TIMM17A, TIMP3, TLL1, TLN2, TMEFF1, TMEFF2, TMEM108, TMEM117, TMEM123, TMEM131L, TMEM132B, TMEM14B, TMEM168, TMEM178B, TMEM233, TMEM243, TMEM26, TMEM38A, TMEM45A, TMEM51, TMSB4X, TMTC1, TNC, TNFRSF12A, TNFRSF19, TNNC2, TNNT1, TNNT2, TNPO1, TNRC18, TNRC6C, TNS3, TOP2A, TOP6BL, TOX3, TP63, TPCN1, TPK1, TPM1, TPM4, TPP2, TRAF3, TRAK1, TRAK2, TRAM1, TRANK1, TRAPPC9, TRDMT1, TRDN, TRIM13, TRIM2, TRIM54, TRIOBP, TRPA1, TRPC4, TRPS1, TSBP1, TSC22D2, TSHR, TSHZ1, TSHZ2, TSPAN12, TSPAN4, TTC33, TTC7A, TTLL6, TTN, TUBA1A, TUBB2B, TVP23C, TWIST1, TWIST2, TWSG1, TXK, TXNIP, TXNRD1, UACA, UBA52, UBE2E2, UBE2E3, UCHL1, UFM1, UGCG, ULK4, UNC13B, UNC13C, UNC45B, UNC5C, UNC5D, UQCC6, USP12, USP28, UST, VAV3, VCAN, VCL, VEGFA, VEGFB, VEGFC, VGLL3, VGLL4, VIM, VLDLR, VOPP1, VPS13B, VRK2, VSIG10L2, VWCE, WAC, WASF3, WDFY2, WDR1, WDR17, WDR41, WIPF3, WRN, WWC3, XKR4, XPNPEP3, XPOT, XPR1, XYLB, XYLT1, YAP1, YARS1, YBX3, ZBTB20, ZBTB7C, ZBTB8A, ZC2HC1B, ZC3H12B, ZCCHC4, ZCCHC7, ZDBF2, ZDHHC14, ZEB2, ZFHX3, ZFP36L2, ZFPM2, ZFYVE28, ZHX2, ZIC4, ZMIZ1, ZNF146, ZNF195, ZNF33A, ZNF385D, ZNF407, ZNF431, ZNF432, ZNF516, ZNF680, ZNF69, ZNF704, ZNF75D, ZNF83, ZNF846, ZNG1A, ZSWIM4

Column: JCSM-13-3106-s001.xlsx-Sheet1-name_11
Caption: and DLK1 and inhibitors of cell cycle (CDKN1C) implicating a satellite‐like cell population (Table **S2**)  Table S2. Enrichment of snSeq clusters  Click here for additional data file
Genes (1535): AARS1, ABCA1, ABCA10, ABCA9, ABLIM3, ABTB3, ACAT2, ACBD3, ACSM6, ACSS2, ACTB, ACTG1, ACTN1, ACTN2, ACVR1, ACVR2A, ADAM22, ADAM9, ADAMTS1, ADAMTS14, ADAMTS15, ADAMTS16, ADAMTS3, ADAMTS6, ADAMTSL1, ADARB2, ADCY1, ADCY2, ADCY7, ADCY8, ADGRA3, ADGRB3, ADGRL1, ADGRL2, ADH4, ADK, AEBP2, AFAP1L1, AFAP1L2, AFDN, AFF1, AFF2, AFF3, AFG2A, AGL, AGPAT3, AIG1, AIMP1, AK3, AKAP12, AKAP6, AKR1A1, AKR1B1, ALCAM, ALDH1A2, ALDH1L2, AMOTL2, AMPH, ANGPTL1, ANK3, ANKRD10, ANKRD13A, ANKRD28, ANKRD33B, ANKRD44, ANKRD6, ANKS1B, ANO10, ANO6, ANTXR1, ANTXR2, ANXA4, ANXA5, AOPEP, APBA1, APOC1, APOE, AR, ARHGAP15, ARHGAP20, ARHGAP24, ARHGAP29, ARHGAP44, ARHGEF2, ARHGEF26, ARHGEF4, ARHGEF6, ARID5B, ARK2C, ARL13B, ARL5A, ARNT2, ASAH1, ASB5, ASPH, ASPM, ASTN1, ASTN2, ASXL1, ASXL3, ATF4, ATF7IP2, ATL1, ATL3, ATOSA, ATP10A, ATP11C, ATP2B4, ATP6V0A1, ATP8A2, ATP9A, ATRNL1, B3GALNT2, B3GLCT, B4GALNT3, BAALC, BABAM2, BAG2, BASP1, BAZ2B, BBOF1, BBOX1, BBS9, BCL2L14, BCL7C, BCLAF1, BEGAIN, BHLHE40, BICD1, BICDL1, BIRC2, BLCAP, BMERB1, BMP5, BMP6, BMPER, BMPR1A, BOC, BRINP1, BRINP3, BRIP1, BTAF1, BTG1, BTG3, BUB1B, C12orf60, C1QTNF3, C1orf198, C21orf91, C6orf89, C7, C8orf34, CA10, CA9, CACHD1, CACNA1A, CACNA1B, CACNA1C, CACNA2D1, CACNA2D3, CACNA2D4, CACNG4, CADM1, CADM2, CALCR, CALCRL, CALD1, CALM1, CALM2, CALN1, CAMK2D, CAMK2G, CAMTA2, CAP2, CAPN2, CAPN6, CASQ2, CAVIN4, CCDC102B, CCDC136, CCDC141, CCDC149, CCDC171, CCDC186, CCDC3, CCDC60, CCDC7, CCL2, CCN1, CCN2, CCND3, CCPG1, CD109, CD302, CD36, CD44, CD63, CD82, CDC73, CDH10, CDH13, CDH2, CDH20, CDH4, CDH7, CDHR3, CDK14, CDK6, CDK8, CDKN1C, CDON, CDR2, CDRT4, CDV3, CDYL, CECR2, CELF2, CELF4, CEMIP, CENPF, CENPK, CENPP, CEP112, CEP128, CEP41, CERCAM, CFAP96, CFH, CFI, CFLAR, CHCHD6, CHD7, CHL1, CHODL, CHRM3, CHRNA1, CHRNB1, CHSY1, CHTF18, CKB, CLCN5, CLDN11, CLIP4, CLSTN2, CLYBL, CMC1, CMSS1, CMTM4, CNBP, CNKSR2, CNN2, CNOT12, CNTLN, CNTN1, CNTN3, CNTN4, CNTN5, CNTN6, CNTNAP2, CNTNAP3B, CNTNAP4, CNTNAP5, COBL, COG7, COL10A1, COL11A1, COL12A1, COL13A1, COL15A1, COL19A1, COL23A1, COL24A1, COL26A1, COL2A1, COL4A1, COL4A2, COL4A5, COL5A1, COL5A3, COL6A2, COL6A3, COL6A6, COL8A1, COL9A1, COLEC12, COPA, COPB2, CORO2B, CORO7, CPA6, CPE, CPEB2, CPEB3, CPEB4, CPED1, CPNE3, CPNE8, CPQ, CREBRF, CRISPLD1, CSMD1, CSMD2, CSMD3, CSRNP3, CTDSPL, CTNNA2, CTNNA3, CTNNAL1, CTNND2, CTSC, CTTNBP2, CUX1, CUX2, CXADR, CYP1B1, CYP20A1, CYRIA, CYTH3, CYYR1, DAAM1, DAB1, DAB2, DACH1, DAG1, DAP, DCC, DCHS2, DCLK1, DCLK2, DCP1B, DDX60L, DECR1, DENND1B, DENND2A, DENND4C, DENND5A, DENND5B, DGKB, DGKH, DGKI, DGLUCY, DHRS3, DIAPH3, DIPK2A, DISC1, DISP1, DIXDC1, DKK2, DLEU7, DLG2, DLGAP1, DLGAP2, DLK1, DMD, DNAI3, DNAJC1, DNAJC10, DNAJC7, DNER, DNM1, DOCK11, DOCK2, DOCK3, DOCK4, DOCK9, DOK5, DOK6, DPH6, DPP10, DPYSL2, DPYSL3, DPYSL5, DRC11, DSE, DSTN, DTD1, DTNA, DTNB, DTWD2, DUOX1, DZIP1, DZIP3, EBF1, EBF2, ECHDC2, ECPAS, EDA, EDIL3, EEIG2, EEPD1, EFNA5, EFNB2, EGFR, EIF1, EIF2AK2, EIF2AK3, EIF2S3, EIPR1, ELAVL2, ELAVL3, ELL2, ELMO1, ELOVL5, EMC10, EMP1, ENO3, ENPP2, ENTPD4, EPB41, EPB41L3, EPHA3, EPHA7, EPN2, EPRS1, EPS15, EPSTI1, ERBB3, ERBB4, ERC2, ERG, ERO1A, ESRRG, ESYT2, ETV5, EVA1C, EVC, EXT1, EXTL2, EYA4, EYS, F8, FADS1, FADS2, FAM107B, FAM110B, FAM13A, FAM13C, FAM171B, FAM184A, FAM20A, FAM219A, FAM227A, FAM227B, FAM53B, FAM78B, FAP, FAT3, FAT4, FBN1, FBN2, FBN3, FBXL14, FBXL17, FBXL18, FBXL4, FBXL7, FBXO17, FBXO32, FBXW8, FDFT1, FDPS, FERMT2, FGD6, FGF1, FGF10, FGF12, FGF13, FGF9, FGFR1OP2, FGFR2, FGFR4, FGGY, FHOD3, FIGN, FILIP1, FLNB, FLRT2, FMN1, FMN2, FMNL3, FN1, FNBP1, FNIP1, FNIP2, FOCAD, FOS, FOSB, FOXN3, FOXP1, FRAS1, FREM1, FRK, FRMD4A, FRMD4B, FRMD5, FRMPD4, FSIP1, FST, FSTL5, FUT9, FYN, FZD3, GAB2, GABRE, GADL1, GALNT13, GALNT7, GAP43, GAREM1, GARNL3, GAS2, GASK1A, GASK1B, GATA6, GBE1, GBF1, GDAP1, GFPT2, GFRA1, GJA1, GK5, GLCE, GLI3, GLIPR1L1, GLIS3, GLS, GLT8D1, GLT8D2, GLUD1, GMPS, GNA14, GNL1, GOLGA5, GOLGA8A, GOLGA8B, GOLIM4, GPC3, GPC4, GPC5, GPC6, GPM6A, GPR137C, GPT2, GRAMD2B, GREB1L, GREM2, GRIA1, GRIA2, GRIA3, GRIA4, GRID1, GRID2, GRIK2, GRIN2B, GRIP1, GRK3, GRM5, GRM7, GSE1, GSG1L, GUCY1A1, GUCY1A2, GXYLT1, GXYLT2, HACE1, HDAC9, HDX, HEATR5A, HECTD2, HECW1, HECW2, HELLS, HEPH, HERPUD1, HES1, HES4, HES6, HEYL, HIF3A, HIP1R, HIVEP3, HLTF, HMCN1, HMGCR, HMGCS1, HOXA3, HOXB3, HOXC4, HOXC6, HOXD3, HR, HS2ST1, HS3ST3A1, HS3ST5, HS6ST1, HS6ST2, HS6ST3, HSPG2, IARS1, ID2, ID4, IDH1, IDI1, IDS, IER2, IFRD1, IGF1, IGFBP2, IGFBP5, IGSF10, IGSF11, IL1R1, IL1RAPL1, IL4R, IL7, ILF3, ILK, IMMP2L, IMPA2, ING5, INPP4B, INPP5B, INPP5F, INSIG1, INSYN2A, INTS6, IQCJ-SCHIP1, IQCK, IQGAP1, IRF2BP2, IRS1, ITGA10, ITGA11, ITGA7, ITGA9, ITGAV, ITGB5, ITGBL1, ITM2C, ITPR1, ITPR2, ITSN2, JAG1, JAKMIP2, JARID2, JCAD, JPH1, JPT1, JUN, JUND, KALRN, KANK1, KATNAL1, KAZN, KBTBD2, KCNB2, KCND2, KCND3, KCNH7, KCNH8, KCNIP1, KCNIP4, KCNMA1, KCNMB2, KCNN2, KCNN3, KCNQ5, KCNS3, KCNT2, KCTD1, KCTD8, KDM1B, KDM2A, KDM3B, KHDRBS2, KIAA0408, KIAA1217, KIAA1755, KIF13B, KIF16B, KIF18B, KIF1B, KIF21A, KIF24, KIF26B, KIF5C, KIFC3, KIRREL3, KLF12, KLF6, KLF7, KLF8, KLHL13, KLHL22, KLHL31, KLHL4, KLHL7, KNL1, KREMEN1, L3MBTL4, LAMA2, LAMB1, LAMC1, LAPTM4A, LARGE1, LAYN, LDB2, LDB3, LDLR, LDLRAD3, LETMD1, LFNG, LGALS1, LGI2, LGR5, LHFPL6, LIMA1, LIMCH1, LIMD1, LIMS1, LIN28B, LINGO2, LIPG, LIPI, LMAN1, LMNB1, LMTK1, LONRF1, LPAR4, LPIN1, LPP, LRFN5, LRIG3, LRP1B, LRP2BP, LRP4, LRP8, LRRC37B, LRRC39, LRRC3B, LRRC4C, LRRC7, LRRTM3, LSAMP, LTBP3, LTBP4, LUM, LURAP1L, LYPD6, LYPD6B, LYPLAL1, LYRM2, LYRM4, LYST, LZTS1, MACROD1, MAML2, MAML3, MAMLD1, MAN1A1, MAN1C1, MAP1B, MAP2, MAP2K1, MAP2K6, MAP4, MAP6, MAPKAP1, MAPRE2, MAPT, MARCHF3, MARK1, MAST4, MATN2, MBP, MCC, MCOLN3, MCTP1, MDFIC, MDGA2, MDM2, MDN1, ME3, MECOM, MED12L, MEGF10, MEGF9, MEIS1, MEIS2, MELK, MEOX2, MET, MGAT4C, MGAT5, MGP, MGST1, MGST2, MIA2, MID1, MIS18BP1, MITF, MKX, MLF1, MLLT3, MMP16, MMP24OS, MN1, MOB3B, MORF4L2, MPDZ, MPHOSPH8, MPPED2, MPZL1, MRAP2, MRC2, MRI1, MSMO1, MSRA, MTAP, MTCL1, MTSS1, MTUS2, MVD, MYBPC1, MYH14, MYH3, MYL4, MYL9, MYO10, MYO16, MYO18A, MYO1B, MYO6, MYOM1, MYPN, MYRIP, MYT1L, NAA11, NAB1, NADK2, NALF1, NAMPT, NAV1, NAV2, NAV3, NCALD, NCAM1, NCAM2, NCAPG, NCKAP5, NCOA1, NCOA3, NCOA7, NDEL1, NDFIP1, NDNF, NDRG1, NDST4, NDUFAF2, NDUFB9, NEB, NEBL, NECTIN1, NEDD4L, NEDD9, NEGR1, NEK11, NELL2, NEMP1, NES, NEURL1B, NEXMIF, NFIB, NFKB1, NHS, NHSL1, NIBAN2, NIPAL2, NKAIN1, NKAIN2, NKAIN3, NLGN1, NLGN4Y, NLN, NME2, NME3, NMNAT2, NOC3L, NOPCHAP1, NOS1AP, NOTCH3, NOVA1, NPAS3, NPAT, NPEPPS, NR2F1, NR3C2, NR4A1, NR4A3, NRG1, NRG3, NRK, NRXN1, NRXN3, NSD1, NSMCE2, NT5DC1, NTM, NTN4, NTNG1, NTRK2, NTRK3, NUP210L, NUSAP1, NXN, NXPH2, OBI1, OGN, OLFML2B, OPCML, ORMDL1, OSBPL10, OSBPL1A, OSBPL5, OSBPL6, OSTC, OTOGL, OTOR, OXR1, P2RY14, P3H2, PAK3, PAK5, PALD1, PALLD, PAPPA, PAPSS2, PARM1, PARP14, PARP4, PAX7, PBX3, PCCA, PCDH11X, PCDH11Y, PCDH15, PCDH19, PCDH7, PCDH9, PCGF5, PCLO, PCSK2, PCSK6, PDE10A, PDE1A, PDE3A, PDE4D, PDE4DIP, PDE5A, PDE7B, PDGFRA, PDIA3, PDIA6, PDK1, PDLIM5, PDLIM7, PDZRN3, PDZRN4, PEAK1, PEG10, PELI2, PER3, PFKP, PHACTR1, PHACTR2, PHACTR3, PHACTR4, PHF21B, PHLDB2, PHTF1, PHYHIPL, PHYKPL, PIAS2, PID1, PIEZO1, PIEZO2, PIGB, PIK3CB, PIK3R1, PIR, PITX3, PKD1, PKD2L2, PKIA, PKNOX2, PLA2G4A, PLAGL1, PLCB1, PLCH1, PLCL1, PLCL2, PLEKHA2, PLEKHA6, PLEKHG1, PLEKHG2, PLEKHG4B, PLK2, PLOD2, PLPP1, PLPP3, PLPPR1, PLXDC1, PLXNA2, PMEPA1, PNISR, POLQ, POLR3D, PON2, POPDC1, POPDC3, POU4F1, PPA2, PPARA, PPARG, PPFIA2, PPM1E, PPP1R14C, PPP1R9A, PPP2R2B, PPP4R2, PPP4R4, PRAG1, PRELID2, PREX2, PRKCA, PRKCB, PRKCE, PRKCQ, PRKD1, PRKD3, PRKG1, PRKN, PRR16, PRR5L, PRRC1, PRSS23, PRSS48, PRTG, PSAT1, PTAR1, PTCH2, PTCHD4, PTGDS, PTGER4, PTGFR, PTK7, PTP4A2, PTPN13, PTPRD, PTPRG, PTPRM, PTPRN2, PTPRO, PTPRQ, PTPRZ1, PUS7, QKI, QSOX2, QTMAN, RAB27A, RAB3C, RAB7A, RAI14, RALA, RALGPS1, RALYL, RAP1GAP2, RAPGEF4, RAPGEF5, RAPSN, RARB, RASA3, RASGEF1B, RASSF3, RASSF8, RBFOX1, RBFOX3, RBM20, RBM39, RBPJ, RBPMS, RCAN2, RCL1, RCOR1, RDH5, RECK, REDIC1, RELL1, REPS2, RERG, RFC1, RFTN1, RFTN2, RFX2, RFX4, RFX7, RGMA, RGS17, RGS20, RGS7, RHBDL2, RHEB, RHOBTB1, RIC3, RIF1, RIMBP2, RIMS1, RIMS2, RMDN2, RND3, RNF130, RNF144A, RNF144B, RNF150, RNF157, RNF19A, RNF207, RNF217, RNLS, ROBO2, ROR1, ROR2, RORA, RPGRIP1L, RPL12, RPL13A, RPL18A, RPL26, RPL32, RPN2, RPRD1B, RPS12, RSPO3, RSRP1, RSU1, RTKN, RTN1, RTRAF, RUNX1, RUNX2, RYR1, S100A6, SAMD11, SAMD4A, SAMD5, SASH1, SAXO1, SBF2, SCAF11, SCD, SCD5, SCLT1, SCML1, SCN3A, SCN7A, SCN8A, SCN9A, SCUBE3, SDC2, SEC22B, SEC23A, SEC24A, SEC61A1, SEC61G, SEC63, SELENOS, SEMA3A, SEMA3C, SEMA3E, SEMA5B, SEMA6D, SENP7, SEPTIN6, SERGEF, SERPINB6, SERPINE2, SERPINH1, SERPINI1, SETX, SF1, SFMBT2, SFRP1, SFRP2, SGCA, SGCD, SGCG, SH3BGRL, SH3BP5, SH3D19, SH3PXD2B, SH3RF1, SHC1, SHLD1, SHROOM3, SHROOM4, SIK2, SIPA1L1, SIPA1L3, SKAP2, SLAIN1, SLC10A7, SLC16A7, SLC16A9, SLC17A5, SLC1A2, SLC1A3, SLC22A3, SLC24A3, SLC25A13, SLC25A17, SLC25A21, SLC25A36, SLC25A37, SLC25A46, SLC30A6, SLC33A1, SLC35D1, SLC35F1, SLC35F3, SLC35F4, SLC35G2, SLC38A2, SLC38A4, SLC44A2, SLC44A5, SLC4A8, SLC7A11, SLC8A1, SLC8A3, SLC9B2, SLC9C1, SLCO3A1, SLCO5A1, SLCO6A1, SLF2, SLIT1, SLIT2, SLIT3, SLITRK5, SLK, SMAD4, SMARCA2, SMC4, SMIM14, SMO, SMOC1, SMOC2, SNAP91, SNED1, SNRPN, SNTB1, SNTB2, SNTG1, SNTG2, SNX2, SNX24, SNX29, SNX3, SNX8, SNX9, SORBS1, SORBS2, SORCS3, SOX5, SOX6, SP100, SPACA6, SPAG16, SPARCL1, SPART, SPATA6, SPATS2L, SPDYE3, SPECC1, SPON1, SPRED1, SPRY1, SPRY2, SPTY2D1, SQLE, SREBF2, SREK1, SREK1IP1, SRGAP1, SRGAP2C, SRGAP3, SRRM1, SRRM4, SRSF7, SSBP3, SSH2, ST3GAL4, ST3GAL6, ST6GAL1, ST6GAL2, ST6GALNAC5, ST8SIA2, STAMBPL1, STC2, STIM1, STIM2, STK10, STK17B, STK24, STK26, STK32B, STK39, STMN1, STMN2, STON2, STOX2, STRADB, STX12, STX2, STX5, STXBP5L, SUB1, SULF1, SULF2, SUMF2, SVEP1, SVIL, SWAP70, SYN2, SYN3, SYNE2, SYNGAP1, SYNPO2, SYT1, SYT14, SYT2, SYTL2, SYTL3, TACC2, TACR3, TAF1D, TAF4B, TAFA5, TAGLN, TANC1, TAOK3, TARBP1, TASOR2, TBC1D16, TBC1D2B, TBC1D5, TBC1D9, TBL1X, TCEA1, TCF7L1, TEAD4, TEC, TENM1, TENM2, TENM3, TET1, TET2, TFDP2, TFPI, TGFBR3, THADA, THBS1, THBS2, THRB, THSD7A, TIAM1, TIMM17A, TIMP3, TLL1, TLN2, TMEFF1, TMEFF2, TMEM108, TMEM117, TMEM123, TMEM131L, TMEM132B, TMEM14B, TMEM168, TMEM178B, TMEM233, TMEM243, TMEM26, TMEM38A, TMEM45A, TMEM51, TMSB4X, TMTC1, TNC, TNFRSF12A, TNFRSF19, TNNC2, TNNT1, TNNT2, TNPO1, TNRC18, TNRC6C, TNS3, TOP2A, TOP6BL, TOX3, TP63, TPCN1, TPK1, TPM1, TPM4, TPP2, TRAF3, TRAK1, TRAK2, TRAM1, TRANK1, TRAPPC9, TRDMT1, TRDN, TRIM13, TRIM2, TRIM54, TRIOBP, TRPA1, TRPC4, TRPS1, TSBP1, TSC22D2, TSHR, TSHZ1, TSHZ2, TSPAN12, TSPAN4, TTC33, TTC7A, TTLL6, TTN, TUBA1A, TUBB2B, TVP23C, TWIST1, TWIST2, TWSG1, TXK, TXNIP, TXNRD1, UACA, UBA52, UBE2E2, UBE2E3, UCHL1, UFM1, UGCG, ULK4, UNC13B, UNC13C, UNC45B, UNC5C, UNC5D, UQCC6, USP12, USP28, UST, VAV3, VCAN, VCL, VEGFA, VEGFB, VEGFC, VGLL3, VGLL4, VIM, VLDLR, VOPP1, VPS13B, VRK2, VSIG10L2, VWCE, WAC, WASF3, WDFY2, WDR1, WDR17, WDR41, WIPF3, WRN, WWC3, XKR4, XPNPEP3, XPOT, XPR1, XYLB, XYLT1, YAP1, YARS1, YBX3, ZBTB20, ZBTB7C, ZBTB8A, ZC2HC1B, ZC3H12B, ZCCHC4, ZCCHC7, ZDBF2, ZDHHC14, ZEB2, ZFHX3, ZFP36L2, ZFPM2, ZFYVE28, ZHX2, ZIC4, ZMIZ1, ZNF146, ZNF195, ZNF33A, ZNF385D, ZNF407, ZNF431, ZNF432, ZNF516, ZNF680, ZNF69, ZNF704, ZNF75D, ZNF83, ZNF846, ZNG1A, ZSWIM4
